Paper: PMC3963726
Source: Rummagene, which extracts columns of genes from supplementary tables. Genes are given as human symbols even where the study used another organism, and not in the table's order.

Column: gcsp-2013-063.nxml--Disease_locus
Caption: ARVD7. Molecular genetic testing is clinically available for eight of the ten known genes (**Table 1**)  Arrhythmogenic right ventricular dysplasia (ARVD) gene lociTGFB3RYR2TMEM43DSPPKP2DSG2DSC2JUP
Genes (5): DSC2, PKP2, RYR2, TGFB3, TMEM43

Column: gcsp-2013-063.nxml--Gene_Symbol
Caption: ARVD7. Molecular genetic testing is clinically available for eight of the ten known genes (**Table 1**)  Arrhythmogenic right ventricular dysplasia (ARVD) gene lociTGFB3RYR2TMEM43DSPPKP2DSG2DSC2JUP
Genes (8): DSC2, DSG2, DSP, JUP, PKP2, RYR2, TGFB3, TMEM43
